Paper: PMC5879571
Gene lists read by software from the paper's tables and supplementary files (Rummagene). Names were converted to human gene symbols, whatever the organism studied; row order is not kept.

Column: 12863_2018_608_MOESM2_ESM.xlsx-Goat-Target_GeneName
Caption: Among the differentially expressed target genes (Additional file **2**)  Prediction of target genes of lncRNAs. (XLSX 88 kb)
Genes (137): TMEM167A, ADAMTS18, MYBPH, ATP5MC1, KCNMB1, SLC45A3, MRM1, CNPPD1, ZFAND2B, SERPINB1, PPP1R18, CSNK1A1, PRR3, ANKZF1, RPP21, HIVEP2, ANO1, MON1B, SYTL1, MRPL17, NLRP13, FANCD2OS, FMOD, PCYOX1L, NQO2, DHX29, NDOR1, CD164L2, WDR5, MRPS18B, BRK1, XRCC4, RPUSD3, CHMP1B, MTREX, TRPM3, CDC20B, ABCB6, PPP2R2A, SLC23A3, IL17B, B4GALNT2, IGF2BP1, CIDEC, NKG7, LCP2, VHL, SLC6A6, WDTC1, UBE2Z, EBF2, FIGN, IRAK2, CRELD1, CLDND2, PTPRN, EMC3, WRNIP1, VSIG10L, ADORA1, GALP, ATXN7, IL17RC, KLF7, DHX8, SPCS3, GPR3, TMEM203, PTPRJ, PSMD6, WDR17, PPP1R10, MEF2C, GPX8, RETREG2, ELK4, GRPEL2, PRRT3, GNAL, CDK18, MCIDAS, GNL1, BTG2, PRELP, DNAJB2, DHX16, IL17RE, NUCKS1, TPRN, CHI3L1, ZNF444, XRN2, MDC1, NLRP5, GGNBP2, NKAIN2, SPATA4, SFXN1, BPGM, ATG9A, JAGN1, ETFB, ASB5, SLC60A1, PRLHR, AFAP1L1, ATAT1, OPTC, GIP, LIM2, FANCD2, NHEJ1, MAP3K6, CCNO, STXBP6, ZNF175, NRM, TMEM222, RIPK1, BPHL, DHRS11, SNF8, DRD1, PPFIA1, FCN3, HYAL4, RNF152, STK16, CACNA1E, ARL4D, FADD, SIGLEC10, IFT80, GLB1L, NLRP8, CACUL1, TUBA4A
